Paper: PMC9780321 (part 2 of 2)
Gene lists read by software from the paper's tables and supplementary files (Rummagene). Names were converted to human gene symbols, whatever the organism studied; row order is not kept.

Column: 41467_2022_35564_MOESM5_ESM.xlsx-Genesets_Related_To_Figure4-Unnamed_8
Caption: related gene sets were used to assess the biological relevance of the findings. Altogether **2**  Supplementary Dataset 2
Genes (397): TMEM260, FANCE, PRKAB2, NDUFA8, HSPD1, AMT, ULK2, NGRN, LARS2, COX4I1, CDK5, TRAPPC6A, RHOH, GALNT11, WHR1, UGGT1, IFT20, MREG, MSL2, POMP, CDK6, ECHDC2, NARS2, ATP6V0B, P4HA2, HECA, SLC25A11, RNF125, ZBTB40, MED20, GSS, BCL6, CHKB, ATP6V1G1, UBE2S, TPST1, PREB, KPNB1, PQBP1, PUS7, HLA-F, CRELD2, CSNK2A1, MVK, BACH2, NYNRIN, IDH2, HMGA1, DDB2, JADE1, CD27, DPP3, IL23A, ITGA6, SLC2A11, MUS81, TOB1, SETD2, TMEM161A, POM121, TEFM, THOC6, TRIM22, RNF139, NTF3, PRKCZ, GRB7, DNAJC17, MRPS2, FOXN3, KHSRP, DNAJC9, ITCH, NOP16, BHMT, GPR153, ABTB2, SARDH, ACSL5, SCAND1, PPA2, LONP1, CAPZA1, MX2, PEPD, CCSER2, LBH, PAGR1, MST1, NDUFB3, CRISPLD2, SH2B2, ACAT1, ITIH3, COQ7, COASY, CD38, RPL34, MRC2, NME3, ALDH3A2, RANGAP1, GALNT12, HSPA2, RPL26L1, ID4, SMARCD3, NAT10, HK1, CALML4, CCT3, UBE2K, USE1, BIN2, NUDT21, ZBTB20, ZC3H12A, HDGF, ATP6V1G2, RPS14, RNF14, PIP4K2B, DDX39A, NBPF10, FAM8A1, FHL2, ZNF589, CDR2, MAST3, FOXO1, PSMG1, ZSWIM8, SMURF2, QTMAN, ATXN7, EXTL2, TENT5C, NAA10, GOLGA8H, AFG3L2, TMEM165, EMG1, DKC1, PACS1, SLC39A7, ABCA7, CTNS, HSD17B10, ZNF165, ZBTB16, HEATR1, NAPG, WNT10B, CISD1, MAGED2, NDUFAF1, JMJD1C, DUS4L, IDH1, CXXC1, MRPL16, PARP16, ZBTB1, PSMC2, MTERF4, RNF187, SNX6, DGKZ, ETF1, ZNF34, ORMDL2, CCT7, SGSH, TIMM17A, HSPA8, RNF130, EPAS1, BMAL1, BLVRB, ATG3, TSLIG3A, CMTM6, FHIT, DNM1L, ARL3, CFAP74, PHB1, TRIM10, RAB25, ATP8A1, CLK1, ACO2, PTRH2, ANAPC1, CCNE2, NLRP1, TMPO, PLEKHB1, PRKAG1, DCAF16, P2RY10, ETNK1, CYB5B, CD69, SAMHD1, PPIA, CD74, STX16, BCL11B, ANKRD12, SYT11, CASP7, CD247, RBPJ, RPL11, PARP8, AMH, DAZAP2, TAS2R10, HSPE1, RNF38, UCHL3, RAD50, ZSCAN18, ATP6V1C1, KAT8, PDIA5, ANKRD49, CD55, IQCK, RRP15, ZNF44, PEX5L, SGF29, CMKLR2, RBM28, BLVRA, G3BP1, GADD45B, EPRS1, NDUFC2, GPR75, NF2, TNFRSF8, HSPA14, PPAT, GRAP2, GSTO1, NTHL1, ADGRL1, GPN3, KIF3A, TCTA, TRAF1, BRCA1, RPL28, RBFOX1, ISG20, SYNE1, ABLIM1, SGCB, GTF2F1, SRSF5, KDELR2, PPP2R2D, SLC16A6, KNTC1, CENPE, SLC31A1, CASP3, GINS4, ZNF551, ERLIN1, HLA-E, ANKRD6, CYTIP, WDR12, NUDT6, MANF, PPP1R8, DNAJA1, POLE2, MYB, GTPBP4, TIMCC, SLC4A1, NCAPD3, ICMT, FGF9, ZFAND3, FERRY3, HACL2, JAM3, CYCS, SNN, NOC3L, MXI1, FAM53C, MARS1, BTN3A1, TMUB2, UBE2N, RWDD2B, DOHH, ATP6V1D, PSMB5, MGAT4A, AHSA1, PSMC4, KAT6B, WARS1, REX1BD, RPL29, ACTB, NFKBIA, IMMT, CTSF, SLBP, SLC25A5, SLC25A32, GLO1, UTP14A, DDX56, NCOA2, BATF, RPS10, CD248, PSPN, BCL2, RSRP1, RPL19, MCAT, ACOT13, CYTH1, SPSB3, CCT2, RTP4, RAD1, HAUS3, FAM171A1, C1QBP, RCC1, ELF2, RPL35A, UBE2L3, RAB8B, PTGER1, WDR18, CBLB, PLPP1, ZNF669, SIVA1, ZBTB18, KANSL2, SLC25A36, NEIL3, GMPS, LITAF, MPP1, MGP, KBTBD2, LEPROTL1, AIMP2, CHST12, PFDN2, ANGPTL2, RPL10L, TBL2, TMPRSS5, NEDD9, PALS2, NDC80, DNAJC22, CLK4, CBFA2T2, AVEN, ZNF665, CNP, CIAO1, THUMPD1, MELK, ATG14, PPP1R14B, RABIF, SEC23B, TENT5A, NOL12, IL11RA, CAD, AASDHPPT, DERL1, RPL32, ZNF510, ACADVL, CLPP, PGGHG, RNF220

Column: 41467_2022_35564_MOESM5_ESM.xlsx-Genesets_Related_To_Figure4-Unnamed_9
Caption: related gene sets were used to assess the biological relevance of the findings. Altogether **2**  Supplementary Dataset 2
Genes (398): MTCL2, PLAAT3, SNRNP25, GADD45B, CCR3, GLRX2, JUND, DDX5, CGGBP1, DPAGT1, ORMDL2, REX1BD, TLE2, ACACB, RPA3, PATZ1, SF1, CCR5, MGST2, CYB561D2, KRT18, FBXW4, PPP1R13B, REXO4, NME1, NDUFA7, ACOT9, MNT, TNFAIP3, FIBP, ATG9A, BLM, DHTKD1, RNF125, H4C3, CDR2, CEP68, SMAGP, BSPRY, SAMHD1, PARPBP, CCT5, COASY, POPDC2, SLC7A6, MED13L, NDUFAB1, MOAP1, LONP2, NGDN, GSTO1, IMMT, ZNF329, TUG1, LPCAT3, TCTA, RPL39L, GOLGA3, BIRC5, SPECC1L, GATAD1, JADE1, RELA, DCAF16, SUCO, MARK3, C10orf95, CGRRF1, ATG14, IGSF3, ANK3, ATP5MC1, LIMA1, KDELR2, PLTP, PDP1, SNF8, TMEM106C, MTCH1, ATXN7, LBHD1, HAUS3, SEC61A2, NELL2, TTC3, ATM, PPIA, PIAS1, SECISBP2L, DGKZ, GOLGB1, ENTPD1, RNF139, BBX, AKR7A2, NCKAP1L, TPX2, B3GALT4, NASP, SH2D3A, UQCRQ, EZH2, ZNF573, ZNF239, RNF38, RAC2, DNM1L, CNP, TMEM185B, NEIL3, KBTBD11, STAP1, PARP1, FAM117A, ATP5MC3, ACADVL, XPO6, RFC3, CFAP410, CKS1B, GFI1, CBX5, CTSH, WDR77, INTS15, SMAD7, NXF1, RAD1, ACAT2, EPAS1, AKAP8L, PTGER1, GLA, TSPYL2, RAD51, ATAD2, SGSH, PRC1, SERPINB1, KCNH2, LAP3, SGF29, PRKAB2, RPL10L, ARL4C, CCNB2, CISD1, HLA-F, SMARCD2, PREB, LRRC14, TSR1, FGF9, KIF20A, EIF2B2, CRELD2, GINS1, SIRT1, NUP62, PUDP, SPPL2B, FIRRM, MCM6, ADAM19, MAPK1, ITPR2, RAB9A, PPP4R1, PTPRA, FNDC3B, SLC16A6, FECH, RCC1L, YJU2B, PPP4C, MTHFD1, VWA8, DGAT1, TNFSF8, MELK, DIDO1, PSMA1, RBBP8, MCM7, ZNF510, ALDOA, TGFBRAP1, SLBP, TPST1, ANXA5, FOXO1, PGGHG, EBI3, ZBTB40, GAL3ST4, PTP4A1, PIK3IP1, CAST, PFN2, ZFP36, IER2, ANXA2, XKR8, TDP1, RHOT2, PDCL, BCL11B, HMGCL, GK3, ATF7IP2, COQ10B, CFLAR, BRD9, CXCR4, ESPL1, KANK1, AURKA, SLC43A3, MSL2, MYL6B, SP140, MLH1, MAU2, GNPTAB, SMURF2, RAB27A, GABPB1, BATF, DPP3, PLCH1, DHFR, ZSCAN18, PLPP1, PEA15, ASXL2, SPSB3, GMPPB, MAN1C1, BCAT2, POLD3, VPS51, DMBT1, KNTC1, PPCDC, KLF11, NUSAP1, PPFIBP2, SMC4, LAPTM4B, PTGER4, PSMA5, C9orf78, RRAGB, SPEN, PSMB2, KLHL21, TOB1, MGAT4A, ZNF492, NIT2, KLHL36, PCIF1, PDIA6, SQOR, ZNF506, FANCL, PLCL2, TRIM22, PRDM4, CTPS2, SEC14L1, FLNB, POLR3K, SLC25A20, JPT1, FEN1, CAPG, TOE1, AKR1A1, JOSD1, TCF7, TP53BP2, SATB1, RWDD3, DERL1, SPATS2L, STYXL1, CASP9, BLVRA, IL2RA, NFIL3, RFX1, BUB1, SRF, KEAP1, TCF20, SEMA4F, LRPAP1, DBP, ZNF263, MRPS12, NDUFAF1, CDIPT, CENPE, ACP2, CDC7, RAP1GDS1, HLA-DRB1, MOB4, STRN3, WARS1, RAB8B, BABAM2, TSC22D1, ZC3H12A, CDC20, RRM2, SAP30BP, C1orf54, TARS2, EXOSC4, FOS, VCP, ABCA7, FAM53C, PQBP1, RYK, GSTZ1, KIF2C, PER1, KANSL2, MLEC, MRE11, UVRAG, ZNF34, ZBTB20, ITGA5, JADE2, PTPN22, PDE4A, CD58, FAH, TRIB1, FBXW12, CDC37L1, LGALS1, HACL2, BBOF1, TENT5C, SC5D, ZNF516, KLHL28, ACOT8, MREG, JADE3, KIF15, RPL28, DCTN2, SLC16A1, GABARAPL1, AHI1, ITCH, SIK1, E4F1, GARRE1, GNG5, PAICS, FHL2, PARP6, SLC25A16, MSL1, MYO5A, GOLGA8H, MVK, KLF13, OSER1, LSM4, FUT8, ARRB1, CFAP74, FLT3LG, TST, DDB2, SQLE, EXO1, CYFIP2, IFI16, IGFBP7, RFC5, PSMD14, MED20, TOX4, MAD1L1, LARS1, PODNL1, FHIT, CD2, SLC25A5

Column: 41467_2022_35564_MOESM5_ESM.xlsx-Genesets_Related_To_Figure4-Unnamed_10
Caption: related gene sets were used to assess the biological relevance of the findings. Altogether **2**  Supplementary Dataset 2
Genes (398): CBFB, LPAR6, OSBPL1A, CEBPA, CEBPB, EIF4E2, ST14, UBE2N, FADS1, PPAT, PLBD1, GRN, AKR1A1, NUSAP1, FPR3, HK3, POGLUT2, TAF5, MS4A4A, C1QB, RAB13, SLC31A2, CHFR, STK39, EFHD1, AHCY, RFC4, APBA2, TAF2, SMC2, KIF11, CCR4, TFEC, ASPM, KLF2, REXO2, CCR2, TP53I3, SIGLEC9, IDH1, TUBB6, AVEN, GSN, LASP1, KIAA0930, APOC1, APMAP, RFC3, ZNF22, COL9A2, CD79B, MCM2, GFOD1, PPFIBP2, LIPA, TYMS, APOBEC3F, SPATS2L, RMI1, TSPAN4, RAP1GAP2, TOPBP1, HDAC1, TKTL1, RASGRP2, PSMB4, IL32, SEC24C, CHST15, MAP2K6, TRAF3IP3, PYGL, TMEM176B, EIF2S2, STN1, FANCL, ARG2, CTBP2, RACGAP1, NAGA, SMC6, KIF18B, ACOT7, CCNB1, TAOK3, AGPAT5, RNF144A, ACSL1, EHD1, P2RX5, UTP14A, BUB1B, GPR171, NDC80, MARCHF3, CSTF2, TNS3, PA2G4, FNBP1, CENPE, GPX1, CCL18, FTL, PCBP1, NUP107, HLA-DRA, KIF2C, CCNB2, MAPK11, MYOF, CARS1, LAMP2, RBBP8, SLC27A3, MLEC, XRCC6, PLEKHB1, ABCB4, LTA, TMEM43, ITGB5, TCN2, RAD50, QPRT, TMPO, TLR1, KRT2, CD9, PLA2G1B, DIPK1A, CAT, BACE1, IFI16, NME7, CAPN2, RBPJ, SMARCD3, FKBP9, SLC2A6, FABP4, LMNA, GLA, PLPP3, SOCS2, POLA1, SPARC, PPP1CB, LANCL1, GFI1, PLAU, SMAD3, HPGDS, COL6A3, RFC5, CD33, CALHM2, RNASE1, SLC20A1, ESPL1, AQP9, ACVR1B, TGFBR1, SORT1, CLEC10A, IGSF6, ENG, KMO, PIP5K1B, LOXL1, GPALPP1, CRELD2, LGR4, BIRC3, CTSL, CTSC, DHFR, GALNT12, C2, SLC7A7, SPP1, POLH, CDKN1A, NUP50, CASP8, SLAMF8, PDCD4, RTN1, ZNF33B, APLP2, PRC1, CLEC7A, AK5, P2RY10, S100A9, GALT, PIK3IP1, UBR7, HLA-DMB, CSF1R, UCP2, RHOQ, TM6SF1, GCH1, CFLAR, SLC43A1, TSPAN3, TMEM51, TRIP4, TUBB, DCPS, PDGFC, NOP56, NCAPG, MCM6, ST8SIA4, NRP1, USP14, MNDA, CSTF3, CCL13, RASGRP3, LHFPL2, DDX46, AVPI1, CD63, HMGB2, BATF, CAPG, ITGAM, P4HA2, ITGB2, LAMC1, KIF22, MRC1, MPZL1, PTBP3, SHMT2, PLXND1, HELLS, FCGRT, GLUL, KNTC1, LILRB4, TRAF1, MRE11, PAPSS2, GTPBP4, TAF4, POP7, ARHGAP22, STAT4, CTSB, LBHD1, APOBEC3B, CTSZ, VAT1, SCPEP1, IL2RA, RAB31, QSOX1, RBM38, PCLAF, TNFSF13, IFI30, S100A8, ADORA3, MICAL2, RBKS, TXNDC15, CD86, SP110, DLGAP5, BCAP31, PHTF2, PTGER2, TPX2, PIEZO1, C1QA, SMC4, SHTN1, SP140, FBP1, FCGR2A, SYK, ARHGAP19, PMCH, TEX30, C1orf54, CD38, RIPK2, CTSA, NLRP3, LDLRAP1, LPL, PILRA, CD226, PRKCB, EPS8L2, TRADD, FGL2, CREG1, SCD, RGL1, PPCDC, CYP1B1, SLC1A4, SLAMF1, MERTK, TBC1D1, ARHGEF10L, SLC27A2, FUCA1, MLH1, TIMP2, IQGAP1, KIF18A, HINT1, CLIC1, ITGAX, LY96, HCLS1, HLA-A, MTMR1, TREM2, BARD1, BCL2, ARHGEF6, ANPEP, HCK, CASK, INHBA, MELK, CRABP2, THOC5, EPAS1, HMOX1, ASPH, TJP2, ARAP2, CYP27A1, SLCO4A1, MAOA, PALLD, SLC38A6, CREB3L2, TFPI, CA2, SIRPA, POLD3, CD14, H2BC12, MTHFD1, SLC29A3, CHN2, STEAP3, SMS, STOM, RBM47, FUT8, TYROBP, NPC2, ENPP2, ITSN1, IL18R1, ATAD2, KAT2B, TK1, MAN2B1, MANEA, PSAP, BLVRB, MEOX1, C1S, CYFIP1, ECHDC3, RNF130, FCGR2C, BLM, CD163, NIBAN1, FGR, GATA3, FKBP3, SLC39A14, AGA, NR1H3, FZD2, SLC15A3, PMP22, CYP7A1, RNF44, TACC1, SLC25A12, CUL3, JTB, NIT2, OPTN, CCR1

Column: 41467_2022_35564_MOESM5_ESM.xlsx-Genesets_Related_To_Figure4-Unnamed_11
Caption: related gene sets were used to assess the biological relevance of the findings. Altogether **2**  Supplementary Dataset 2
Genes (397): PFDN2, CAT, CDT1, NCAPG2, RIT1, PRMT5, GINS1, NOLC1, ARHGAP22, RNF130, FIBP, TRAF1, SRM, SFMBT1, MCPH1, MRPL23, FBXO41, SERINC3, KCNS3, NCAPH2, VPS11, C1QB, BMP2K, BAG2, CTPS1, SPDL1, FADS1, IL7R, VARS1, NOC4L, TUBB4B, IFNGR2, CLEC2B, CYB5R1, GLA, ERO1B, CCT7, DPY19L4, CDA, UST, DDX39A, DBF4, RUVBL1, COX17, VPS35L, NOL9, PLOD3, NUP93, CALHM2, BORA, MYO7A, VPS8, GSTA4, COX5B, MCAT, TM6SF1, SLC38A6, TMT1A, MANBA, TMEM176B, ANXA2, NUP37, TLCD3A, DNAJB9, TGM2, MRPS12, DTL, NAGK, TWNK, PMPCA, EXO1, PDCD2, TLR1, SNX27, PNO1, NPRL3, MKI67, PLEK, ITM2B, CYRIA, SERINC5, SNRPD3, ODC1, BYSL, EXOSC2, ATP6V1D, PPP2R2A, PXDC1, NUCLEOLIN, RBM10, FCER1A, STOM, LMO2, PTBP1, BCL2L1, BUB3, SLC43A3, TRAM2, NOL7, CDKN1A, GPR137B, TPI1, C1QBP, TARBP2, SERPINB8, PLPP1, CEBPD, C1QA, RAB38, COPS7A, HSD17B11, MRE11, CRCP, DUSP3, BLCAP, NVL, TUBA3C, EPB41L3, LAIR1, TIMCC, IFT56, GBP1, WRAP73, UBAP2, GAPDH, SYK, RCC1L, CIAPIN1, KNTC1, ACP5, EIF3I, GINS3, CMKLR1, SRRD, PLPP3, CD86, HLA-DQB1, ALOX15B, SASH1, IMP4, TMEM9B, PMAIP1, TRAPPC12, ARMH3, TIMP1, ALOX5AP, SGTA, AGPAT4, ENG, ENO1, ADCY9, LBHD1, TARS1, CD74, CSF2RA, MAGOH, LSM4, CCT2, POLDIP3, RNASE1, NCAPD3, DYSF, TMEM106C, P2RY13, DSE, GGH, CTSO, PABPN1, RACGAP1, CCL18, KCTD12, TTC17, SLC25A38, GPX1, TMEM184B, CD33, EIF2B3, DCLRE1A, ST3GAL5, IPO5, IL10RB, SDC2, MCTP1, P2RX4, MOB1A, CFAP20, LTB, CREG1, RPUSD2, LY96, MAP3K5, BZW2, C3orf52, EZR, PRKD2, LGALS1, TSFM, RHOBTB1, CKS1B, ITGB2, MKNK1, NUP210, SS18L2, PLIN3, ERCC6L, BARD1, HAUS5, CH25H, HLA-DMA, HSPE1, MGLL, ATP6V0E2, CENPF, IGFBP7, BID, WDR46, MRPL58, DPEP2, UAP1, ABCA1, ATIC, CCND2, MNDA, CNPY2, POLE, REXO2, ASAH1, CLC, CTDNEP1, SNX17, RNASEH2A, NCR3, PTEN, NRP1, TENT5A, SLC15A3, VRK1, PRPF8, TMPO, MICAL3, BACH1, MMD, PFDN5, CLPP, NAA10, CREBL2, RNASET2, CTSC, MEGF9, DAB2, FCGR2A, CENPA, MCM10, HNRNPM, LIF, NUDCD3, HEXA, AKAP8, MT1E, TCIRG1, TMCC1, LAMP1, POLR1E, HINT1, GRAMD1B, ATP6V0A2, EHD4, HNRNPAB, DTYMK, TCEAL4, LIG1, ATP6V1C1, SNX4, ISG20L2, SLAMF7, PLA2G7, TACC3, POLR3G, SPAG1, PDE6D, SLC11A1, HMGCL, DNASE1L1, FUT8, BLMH, KIF18A, MT1G, FNDC3A, IFT57, RPS6KA5, COX7B, MEOX1, LGALS3, RRM1, COPA, TTI2, APPL2, POLD2, IL10, PWP2, TOE1, CDC45, POLR3K, SLC67A1, C2CD2, ARHGAP10, TDRD7, CALML4, CTSZ, SKAP2, SEPTIN10, NINJ1, LONP1, OSBPL1A, TFEC, TSR3, WDR43, ADIPOR1, CRYBG3, RAP2B, DNM1L, NMT1, ILF2, PARP8, JAG1, PSAP, AOC1, CCL2, MLH1, PMFBP1, SUPT16H, CTSB, UFD1, PLXND1, ILKAP, PDCD5, HCK, C1orf54, CHMP2A, HEXB, COMT, KLF11, CD36, PLK1, RIN2, NCOR2, SNX6, CDCA8, CS, NR1H3, SNRPA1, ATOX1, RBM28, IL18, MAGOHB, TNFSF13, ABHD5, MAP4K1, TAP1, ZNF211, SLC7A5, SEMA4A, IFRD2, ABCC3, IFI44, PMS1, MRPL17, BLM, MPV17, TBC1D2, TMEM14A, GCA, TCEAL1, NAGA, HLA-DMB, CARD9, PPT1, DUS1L, HSPD1, TMEM176A, NAGPA, UBE2M, ATRN, BAZ2B, MRPL24, EIF2S1, NUDT15, RAD50, ARRB1, AOPEP, POP7, EMC3, MYBL2, NTHL1, AGO2, ATP6V0B, NPL

Column: 41467_2022_35564_MOESM5_ESM.xlsx-Genesets_Related_To_Figure4-Unnamed_12
Caption: related gene sets were used to assess the biological relevance of the findings. Altogether **2**  Supplementary Dataset 2
Genes (392): CCDC86, CENPQ, EPRS1, ZNF665, SIGLEC5, SLC11A2, UCHL3, C1orf54, SLC2A6, CSF1R, TIMM13, IFNGR2, LIMCH1, CSF2RA, PUM3, ZSCAN18, LGALS3, RWDD2B, EIF2B3, IL1R2, SEPHS1, DHRS12, HLA-E, BDH1, CXCR4, QTGAL, PPP1R16B, C12orf43, RNASEH2A, OIP5, HLA-C, RFC4, NPC2, PUS7, TTF1, KMO, TRAPPC6A, RIPK2, ABCE1, BRIX1, BCL11B, CKAP4, UBIAD1, GMPS, LYN, ZNF329, CENPS, YPEL5, CACNB1, CEACAM1, PLXNB2, ACP2, CD302, CYB5B, DIAPH1, PRIM1, ATP5MC1, AP2B1, TCERG1, GTPBP4, ABTB2, PLK1, KAT8, BRCA1, PPP1R14B, ARPP19, SLC39A14, TSPAN6, CCT6A, CAD, ZNF266, ARAP2, PSMB4, HERC1, DACT1, HSD17B10, RYK, LBH, WDR19, SYNE1, ATP6AP1, CLEC7A, PIK3C2A, AFG3L2, NIP7, RAD1, PSMA3, CD81, BTN3A1, EZH2, MILR1, RRP15, HLA-F, BACH2, C1QBP, RUVBL2, MKI67, MRPS31, HSPA14, SLBP, SGF29, TDP1, FCGR2B, CSTF2, PON2, TYROBP, NAA10, PPAT, LMBR1L, PPID, PIP5K1C, TYMP, SLC16A1, CCL2, VNN2, SNRPC, IL4R, TBXAS1, ERH, IL6R, PTBP3, RNF130, GEMIN6, SLC8B1, NDUFAF4, THBS2, KLC1, FSCN1, NFATC2IP, PPP1CA, NDUFA7, CCR1, RFC2, MTERF4, CTSO, COQ8A, SRRD, PLOD3, PLEKHA1, NEK2, NUP188, C1S, POLR2D, PSD4, UCK2, SNRNP40, FAHD2A, MRPL19, DNAAF5, CD320, N4BP2L2, POLR3K, TLR1, ELOVL6, SRSF5, PSMC3, PPIF, MAGOHB, UBR7, LDLRAP1, UBE2L3, GP1BA, DPYD, MGAT1, FTL, PECAM1, R3HDM2, SYNJ2BP, TGFBI, RPS27, RBBP4, LIPA, CD209, IFI30, SLC31A2, SMARCD3, OGFOD1, TFB2M, FAM168A, PSMB9, FPR3, SLCO4A1, NAIP, FN1, ATP8A2, EXO1, PUDP, TSC22D3, DDIT3, MRM3, CYBB, RGL1, OFD1, EMC6, VPS11, DNAJC9, PTPRE, FIG4, KDM1A, CFLAR, PSME3, TSC22D1, DUS4L, GART, SGPL1, CD83, BTG3, TSPAN4, DGUOK, COQ7, CD86, CD48, IL3RA, CTSZ, PTGS1, PLAAT3, GRN, ST3GAL5, RTN1, KLHL3, HJURP, CREG1, TXNIP, NMI, EIF5B, TTK, SUPT16H, DNAJC2, PPCDC, KNTC1, FCGRT, PRPS1, CCL22, ZSWIM8, SLC7A7, CTSS, SQSTM1, PELI2, POU2F1, POLE3, DDX10, NCAPD2, UBE2M, FXN, MRPL28, TBC1D1, ORC3, SP140, HLA-DPB1, SYNGR2, IGSF6, ICMT, POLQ, ZMIZ2, TRIP13, ZW10, PINK1, ENG, CHORDC1, FAM193B, FAM124B, LY9, SIRPA, CTSB, DBF4, PDGFC, FSD1, UTP11, NCAPD3, LRRC42, FASLG, LAMP3, NTHL1, DONSON, PSMD12, SMS, IPCEF1, GOT1, BCAR3, CWF19L1, PACS1, C19orf53, MRPS16, TIMM10, MARCKS, DAAM2, LRP10, DKC1, NAGLU, AK2, TMA16, BASP1, PFAS, CD84, TMEM176A, TIPIN, IDH3A, OCM2, ARPC5L, CDT1, DMXL2, MARCHF8, MS4A6A, TRAIP, SLC1A3, VAMP3, H4C11, MRPL11, EBNA1BP2, SLC25A32, ERCC6L, SLC35F2, GSPT1, TBPL1, NEU1, TEDC2, RHOQ, MXI1, NFYC, MYBL2, LY75, MINDY1, RAB13, CYTH4, CD68, S100A8, ILF2, ZNF629, ARRB1, PHB1, ACP5, OSBPL3, TNKS, TMT1A, SCML1, DDX60, ARHGAP12, INPP1, REPIN1, HLX, NOL7, HEATR1, SUV39H2, RAD50, SSRP1, ORC2, SALL2, CTSA, MAK16, DDX39A, CDKN1A, TNFSF13, RAB20, MX2, NARS2, FCER1G, CDCA3, TMEM258, LANCL2, BCL6, ASNS, HCCS, AVEN, KIF3A, NOP16, RAD51, AKIP1, CCDC88C, CTNNA1, RIOX2, CBX6, UBE2N, PLEK, EMC9, ARAP1, GABARAP, GRAMD1B, PAICS, ABCA5, ST14, NEIL3, CCT7, PXMP2, PLXND1, SPSB3, CD200, HCK, TPD52, TIMP2, ZNF573, CRYL1, MICAL2

Column: 41467_2022_35564_MOESM5_ESM.xlsx-Genesets_Related_To_Figure4-Unnamed_13
Caption: related gene sets were used to assess the biological relevance of the findings. Altogether **2**  Supplementary Dataset 2
Genes (395): VPS11, PLLP, PTPRN2, CHN2, ENTR1, RFC4, GJC2, CSTA, PXMP2, SHTN1, CTSO, NSD2, MCM4, RBM4B, CYP1B1, WHRN, WDR76, SERPINE1, ZNF415, RPA3, RAB13, CTSL, TRPA1, TNFSF10, EMC9, EZH2, CNTFR, CSTF2, CUX1, HCK, CA2, KIF4A, FCGRT, STX2, SEC61A2, PTPRE, RBM47, SLC30A1, RRM2, TNFRSF10B, GGCX, PDZK1IP1, HJURP, AURKA, CTSZ, SP140, GOLGA8H, P2RX5, SIRPA, RPL39L, QPCT, CMKLR1, SNX2, PPIL2, MRPS12, SLBP, DONSON, CTSV, FADS1, ANXA6, ASL, UBE2C, TFDP1, NUSAP1, RBM6, IL18, PLBD1, DBP, GLG1, CENPF, LHFPL2, ST3GAL5, ADAM9, KCTD12, MSL1, RNASEH2A, FETUB, PYGL, ITPR2, IL32, FGL2, KRT36, FCGR2B, IDH2, NCAPG2, ARRB1, RNF130, KMO, FOS, RAD1, CCR3, CDC7, AGK, TYROBP, TOX4, FTH1, TRIP13, KIF22, CASP9, TUBB3, DAZAP1, ATAD2, CCNB1, TMEM63A, SHMT2, IL18R1, PCNX1, PTGDR2, CREG1, CENPN, NCF4, NELFE, RCC1, MGLL, DEFB126, CEP55, ARAP1, SGPL1, H2AX, CKS2, KYNU, GALNT12, SNF8, ZWILCH, IL9R, C10orf95, RAD51, FN1, CDT1, CCL17, MNDA, PTTG1, MCM2, CORO1A, ABTB2, CHI3L1, KDSR, KANK1, CDKN1A, LYZ, CCDC51, NELL2, CRYBG1, GPRASP1, UBE2W, MYB, STX4, DUT, SGSH, ACSL1, UQCRQ, NLRP3, TK1, METTL1, MRPL11, NPL, BIRC5, NTN3, ZNF573, PPFIBP2, CENPA, LEPROT, BRINP2, LBHD1, SLC38A6, CBX5, NTRK1, PSAP, RRAS2, PTPN22, CDC25B, EXO1, ELOVL6, PCLAF, MARCO, ATP1B1, BSPRY, MCM7, IRF4, CTSB, PPARD, P2RY13, CCL24, MRPS11, MYBL2, SCD, EIF4EBP2, ZMYND10, CCL23, SLC2A6, DPP3, CDKN3, GATA3, ARL2BP, PHF1, DHFR, NACC2, LRP12, TSC22D1, KLHL25, UBE2S, ZBED2, DUSP4, RALGPS1, SQSTM1, SLC15A3, CENPM, SYK, TMEM176B, LMNB1, CRY2, PPP1R16B, GPR19, ACP5, PRKCB, BLNK, CD79B, DDX49, PLPP1, MANBA, LARS1, MMP12, HNMT, HLX, CDC20, MED20, CPN1, RAB20, NDUFA7, TOP3A, PLK4, CKS1B, PSRC1, PPCDC, DTL, TPGS2, ZSCAN18, DCSTAMP, FEZ2, C1orf54, HEXB, GARRE1, CYB5R1, ZNF34, CDC45, DDC, RAC2, COX10, MAFF, POFUT2, FNDC3B, SEMA3C, MMP9, FIRRM, PDGFC, DPEP1, KIF15, PKP4, SLC11A2, CD38, ASAH1, LY96, RELA, CCL22, LANCL2, CD68, GINS1, BUB1, FGFR1, PRC1, RNASE1, ZNF239, WNT5A, FPR3, HNRNPAB, LY9, NPDC1, SAT1, CD63, CD9, TMEM51, SYT11, CENPS, CCL2, SLC1A3, GALK1, CTPS2, KNTC1, GSN, BLM, TARS1, RHBDF2, JPT1, BASP1, DCLRE1A, SPAG5, TPX2, MREG, INTS15, CXCR4, UBFD1, IFNGR1, SLC2A5, NCOR2, IL2RA, BEX4, LGALS3, CENPE, MELK, AURKB, PLA2G15, CYP27B1, MAOB, CD14, ITM2A, FIBP, CCDC88A, CREM, ACTR1B, RBBP8, ZWINT, TMEM106C, COG4, RHOQ, PLAU, RASGRP3, SLC27A3, MMD, TEX2, CCR8, H4C3, FANCI, CTSH, SPRR3, IRF8, LIG1, RTN1, TCF7, FEN1, TTC3, RGL1, GMNN, TUBB4B, SLCO4A1, CYBB, CTSS, ZFYVE16, DLGAP5, KIF2C, IFNGR2, IGFBP6, CD209, KIF11, TCF4, RRAGD, CDC14A, MEF2A, GM2A, CD163, FUT8, TLR1, FTL, JADE2, IL2RB, PRDM4, SLC35F2, TYMP, LPL, LPAR6, FANCG, TYMS, CCNA2, C1QA, ALDH2, WDHD1, ZNF544, TIMP2, INHBE, PLA2G7, CKAP4, PCDHB11, SCPEP1, SLC47A1, LIPA, DCHS1, ALOX5, CTSC, CYFIP1, MNT, NRP1, CCNB2, LILRB4, ITM2C, CDCA8, PLAUR

Column: 41467_2022_35564_MOESM5_ESM.xlsx-Genesets_Related_To_Figure4-Unnamed_14
Caption: related gene sets were used to assess the biological relevance of the findings. Altogether **2**  Supplementary Dataset 2
Genes (77): CASK, TRIM16, CCDC141, NIBAN1, MKI67, ZC2HC1A, TAFA2, ANXA2, FAS, PMAIP1, SHMT2, IL12RB2, DUSP4, ST8SIA6, PELI1, SLC14A1, IL2RB, STAM, TSHR, TRIB1, NUSAP1, BARD1, SKAP2, HPGD, CTLA4, ZNF80, SPATS2L, SELP, TIGIT, FHIP2A, DUSP10, CCR8, IL10RA, H3C2, TIMD4, NABP1, SETD7, TNFRSF9, RTKN2, NIPAL2, TOX, GBP5, F5, FOXP3, RBMS3, IL2RA, RGS1, H2BC14, TNFRSF1B, TENT5C, NEDD4L, VAV3, NCF4, GCNT4, PYHIN1, FCRL3, WEE1, CEP128, GK, FCRL1, HELLS, CCR4, HACD1, IL7, TMT1A, ARHGEF12, JAKMIP1, ATP1B1, EZH2, IKZF2, UTS2, IKZF4, ENTPD1, ACTA2, HLA-DRA, CD80, CCNG2

Column: 41467_2022_35564_MOESM5_ESM.xlsx-Genesets_Related_To_Figure4-Unnamed_15
Caption: related gene sets were used to assess the biological relevance of the findings. Altogether **2**  Supplementary Dataset 2
Genes (10): FOXP3, NFATC2, IL2RA, IL2, RUNX1, CR1, CTLA4, CBFB, IFNG, TNFRSF18

Column: 41467_2022_35564_MOESM5_ESM.xlsx-Genesets_Related_To_Figure4-Unnamed_16
Caption: related gene sets were used to assess the biological relevance of the findings. Altogether **2**  Supplementary Dataset 2
Genes (100): STAT5B, JUN, CTBP1, CD4, CSF2, KAT5, SIRT1, HAVCR2, STAT3, IKZF1, IL13, CCR6, NFAT5, IL4, CXCR3, HDAC7, SMAD3, IL7R, PDCD1, CD44, H4C3, STUB1, EZH2, CD8A, MOG, CD80, FOXP1, IFNG, RUNX1, CD274, CXCR5, CD40LG, TBX21, CD40, PPARG, IKZF2, CD86, GZMB, FOS, STAT5A, CD1D, PTPRC, IL6, SELL, IL10, FOXP3, AOC3, IL17A, CD19, CD69, STAT6, CD27, ALB, FOXP4, REL, LAG3, HSPA4, IL2, HDAC9, TIGIT, FCGR3B, TNFRSF4, IL2RA, RSPO3, HIF1A, SMAD2, CTLA4, FCGR2B, HDAC1, IL1B, H1-5, TNF, FCGR3A, TGFB1, ITGAX, IL9, CD28, FOXP2, CCRL2, ITGAM, NFATC2, HBZ, IL5, PDCD1LG2, ENTPD1, STAT1, IDO1, USP7, ITGAE, CCR7, GATA3, KLF10, ZFP90, EP300, IRF4, PRF1, TNFRSF18, RORC, NFATC1, IKZF3
